Gene lists read by software from the paper's tables and supplementary files (Rummagene). Names were converted to human gene symbols, whatever the organism studied; row order is not kept.

Genes (40): MET, SMAD4, KEAP1, PDGFRA, TP53, EYS, PTEN, DDR2, CCND1, FGFR3, NFE2L2, EGFR, MYC, SMARCA4, ARID1A, CDK6, CCNE1, NRAS, NOTCH1, BRAF, RB1, PIK3CA, ALK, RBM10, MAP2K1, AKT1, ERBB2, TERT, FGFR2, KIT, MDM2, HRAS, SOX2, JAK2, STK11, KRAS, CBL, FGFR1, FBXW7, CTNNB1
Column: ijmm-36-05-1233.nxml--Gene_name
Caption: additional variants were identified by institutes A and C using more comprehensive primer sets (**Table V**)  Additional variations–TP53NKX2.1RB1KRASJAK3ATMKITSMOPIK3CACTNNB1NOTCH1RBM10SMARCA4KEAP1MAP2K1CDK6CDKN2AHRASBRAFNRAS

Genes (20): KEAP1, CDKN2A, ATM, NRAS, SMARCA4, PIK3CA, NOTCH1, RB1, TP53, KIT, NKX2-1, KRAS, CDK6, BRAF, RBM10, JAK3, CTNNB1, HRAS, MAP2K1, SMO
Column: ijmm-36-05-1233.nxml--Gene

Paper: PMC4601747
